Paper: PMC9037950
Gene lists read by software from the paper's tables and supplementary files (Rummagene). Names were converted to human gene symbols, whatever the organism studied; row order is not kept.

Column: pcbi.1010053.s012.xlsx-S5_Table-S5_Table_List_of_DEGs_by_IFN-α_treatment
Caption: **S5A Fig**  List of DEGs by IFN-α treatment.(XLSX)  Click here for additional data file
Genes (185): ABCD1, ACSBG1, ADAR, AGRN, AMOTL2, ANXA6, APOL2, APOL6, ARHGAP25, ARRDC3, B2M, BLZF1, BST2, BTN3A1, BTN3A2, BTN3A3, CALCRL, CASP4, CASZ1, CCR1, CD164, CD38, CD48, CD68, CD84, CDK18, CEP128, CHMP5, CHST12, CIB2, CMPK2, CMTR1, CNP, CTSO, CYP2J2, DDX60, DDX60L, DGLUCY, DHX58, DLL1, DNAJA1, DNAJB4, DNPEP, DTX3L, ECE1, EHD4, EIF2AK2, EPSTI1, ERAP2, FCGBP, FLT3LG, GRINA, GSDMD, HELZ2, HERC5, HERC6, HES4, HFE, HLA-A, HLA-B, HLA-C, HLA-E, HLA-F, HSH2D, IDH3A, IFI16, IFI27, IFI30, IFI35, IFI44, IFI44L, IFI6, IFIH1, IFIT1, IFIT2, IFIT3, IFIT5, IFITM1, IFITM3, IL17RE, IRF2, IRF7, IRF9, ISG15, ISG20, ITGB5, KCNA3, KLHL4, LAP3, LGALS3BP, LGALS9, LIPC, LMTK3, LY6E, MDK, MOV10, MPZ, MT2A, MVP, MX1, MX2, MYD88, N4BP1, NEDD9, NFIX, NKG7, NLRC5, NMI, NT5C3A, NUB1, OAS1, OAS2, OAS3, OASL, OGFR, OTOF, OTUD3, PARP10, PARP12, PARP14, PARP9, PATL2, PFKFB4, PHF11, PLSCR1, PML, PNPT1, PRKD2, PSMB10, PSMB8, PSMB9, PSME1, PSME2, RBM43, REC8, RIGI, RNASEL, RNF213, RNF31, SAMD9, SAMD9L, SAT1, SCARB2, SELL, SHFL, SHISA5, SLC16A14, SLC18A2, SLC18B1, SLC37A1, SLFN5, SMTNL1, SOCS1, SP100, SP110, SP140L, SPATS2L, STAT1, STAT2, STAT5A, SYNPO2, TAGAP, TAP1, TAP2, TAPBP, TDRD7, TLR10, TMEM123, TNK2, TRANK1, TREX1, TRIM14, TRIM21, TRIM25, TRIM38, TRIM5, TRIM56, TXLNB, UBE2L6, UNC93B1, USP18, XAF1, ZCCHC2, ZMAT3, ZNFX1
